Paper: PMC11602987
Gene lists read by software from the paper's tables and supplementary files (Rummagene). Names were converted to human gene symbols, whatever the organism studied; row order is not kept.

Column: mmc5.xlsx-Sheet1-Unnamed_1
Genes (218): ACADM, ACAN, ACTA1, ADAMTS16, ADAMTS19, ADAMTS5, ADIPOQ, ADNP2, ADSS2, AGK, AGO2, AHRR, AP3S1, APEH, APOA2, APOM, ARHGEF12, ARHGEF9, ATP2A3, B2M, BBS1, BCLAF1, C8G, CALML5, CBX2, CCDC186, CCDC32, CCDC66, CCDC85C, CD160, CD28, CDC34, CDC37, CDC42BPB, CDC50A, CDKN2D, CDSN, CEP120, CFAP92, CFL1, CH25H, CHCHD10, CLDN11, CLDND1, CLDND2, CLEC3B, CLIC4, CLIP1, CPD, CPN1, CPNE6, CPNE8, CTXN1, CYFIP1, DCTN5, DDX55, DGCR8, DGKK, DNM3, DPH2, DPY19L4, EBF1, ECHDC1, EDEM3, EIF5A, EMSY, ERMP1, ETV7, EXOSC6, FABP1, FAM20A, FANCF, FETUB, FGF13, FGFR1, FGG, FKBP1A, GAPDH, GCSAML, GDI2, GGCT, GLRX5, GLYCTK, GP9, GPA33, GPATCH2, GRAPL, GRIK3, GRIPAP1, HACD2, HBB, HBD, HDAC5, HDGF, HNRNPK, HP, HPSE, HPX, HSPB1, HYDIN, IGLL1, IGLL5, IGSF22, IL5RA, ILDR2, IPO7, ITGA6, ITLN1, ITPR1, JCHAIN, KATNIP, KCNAB1, KIF3C, KLHL32, KMT5B, KRT14, KRT16, LHX3, LOC105379199, LRRC2, LYZ, MALT1, MBTPS2, MDH1, MINDY1, NACC1, NCF4, NCKAP1, NDUFAF6, NEBL, NEIL1, NFASC, NLRC3, NME2, NUTF2, NXPH3, OPCML, OR8H2, ORM1, PCDH19, PCNX2, PFKP, PFN1, PGBD5, PHKG2, PHOX2B, PIGG, PIP, PLAT, PLXNA4, PLXNB2, POLK, POLR2E, PPBP, PPIA, PPP2R1B, PRKAG1, PSMC5, PTBP1, PTCH1, PTPRN2, PYCR2, RAD23B, RAP1B, RBBP5, RBP4, RIN2, RO60, RPAP1, S100A11, S100A4, SAA1, SAA2-SAA4, SAC3D1, SEH1L, SETBP1, SFTPB, SLC12A2, SLC19A1, SLC1A2, SLC1A3, SLC34A1, SLC9D1, SMARCA4, SND1, SSX2IP, STIP1, SYNE2, SYTL1, TAGLN2, TARS1, TBL2, TCEANC2, TDP1, TDRP, TEK, TGFBRAP1, TMBIM1, TMEM52B, TMX4, TNFRSF19, TRIM41, TTC38, TTR, TUBB1, U2SURP, USP33, VPS26A, ZFP82, ZNF226, ZNF280C, ZNF366, ZNF473, ZNF563, ZNF578, ZNF672, ZNF782, ZNF84
